Paper: PMC7891041 (part 1 of 2)
Gene lists read by software from the paper's tables and supplementary files (Rummagene). Names were converted to human gene symbols, whatever the organism studied; row order is not kept.

Column: Table_4.XLSX-lncRNA_D_VS_C_diff_trans-Trans_Target_gene
Caption: Trans-target genes of differentially expressed lncRNAs  Click here for additional data file
Genes (1501): DENND6A PLA2G4E GLDC RUVBL1 HEATR5A FAM9C FAM217B TATDN1 HGSNAT GOLM2 LYZ ITGA2B TUBGCP2 SHC1 PCDHB1 CLEC7A SCD5 ZNF554 SHFL ZNF843 EIF1AY THAP12 RABGAP1L PEX11A SPIRE2 AGXT FUT8 PSD4 TBC1D15 CORO7 PSMA2 EXOC3L2 ZNF850 SERPINF1 FGFR2 SYT12 ACVR2B FBXO22 SLC37A3 BCAP29 CDK4 TFDP2 IYD OR1M1 TRAF3IP2 SUPT16H CCL5 ZNF492 NCK2 DDX6 TBXA2R SMURF2 OPRD1 IFT54 MAP7D3 GFOD2 C8orf34 FOXK1 FBXL20 AMER2 PRXL2A ZC3H8 CPT1A ZCCHC8 LRRC58 SLC25A32 FDPS SNX5 RBM28 NOL9 MAPKAPK5 SPNS1 OGFRL1 MAPK3 CDKL5 TRPM6 PLXNA3 TTC7B ARSG ZNF205 HERC4 ELMOD1 DAAM2 SCO1 WDR82 CYSTM1 NXPE3 EMC4 MTRFR LDLR GPX8 CYB5R3 ANKRD16 TRUB2 ZNF283 COQ6 NEK8 ANAPC16 TCTN2 CHAF1B RNF207 ZMAT3 MYO3B HIF1A MGLL ENDOV VTA1 STT3A DIS3L TSPAN5 ARL16 SLC12A6 SLC35E3 ANGEL2 PDAP1 ZNF652 CD82 IMPA2 MED22 ZBTB8B RNF14 LTBR TBC1D24 SLC25A33 PCSK6 P4HA2 TMED4 PGBD4 APOBEC3G ZNF461 FBXO45 TRPM3 TMEM209 RBMS2 SUV39H2 IRF1 GPR137C ZNF16 ZNF431 C9orf78 ZNF101 NRG4 SLC60A2 TSPYL1 TRAPPC5 ZNF397 ARID1A MYO6 RASGRP3 FNIP1 OR8A1 GRHL1 HPCAL1 ACYP2 SOWAHC FAM53C DYNLT1 SPPL2A TUFT1 CFAP74 OGDH CRX ZNF558 ZNF385D ANKUB1 DOP1B GFM1 NPEPPS FBXO43 ARMC8 PGF PIGP A1BG C14orf132 COA1 TRIM66 GAN OAZ1 SNX29 P2RX7 MTX3 POU5F1 PBLD FBXL2 TRIM41 TRIM22 ZNF585A OCLN ZNF665 SGK3 PLK3 DTYMK TBX6 TNS3 NFATC3 FZD3 HYKK SPAST HOOK3 BTBD7 ZZEF1 ZNF394 RASGEF1B NECAP2 OR2A12 RGS11 PFKL NFASC STRIP2 GRK4 BCDIN3D MTMR9 KANK2 MAP4K2 CPPED1 KCNK6 POMGNT1 FBLIM1 TMUB2 CERCAM PIWIL1 IFT20 SBNO2 MEMO1 CFAP97D1 MAVS GNB5 VAV1 PLA2G2D MASP1 TSNAX MNT ZNF540 COG7 ZNF568 SFT2D2 IGFBP2 MTO1 SEMA6B TRIM16 ATF7-NPFF CLIP1 SLC15A1 SHE PKNOX1 DNM1L PIGH DDX51 TNFRSF10B RNF152 PHC3 PAIP2B MKNK1 VRK3 NONO AAMDC ALG9 TRPM5 CD276 GRIK2 ZSCAN29 GABRG3 DNM2 GFRAL DRC7 RHBDF2 STK25 C2CD3 STAT2 CCR4 PHF7 MAP3K9 FLYWCH1 ARID1B FERMT2 PER2 TIPE1 ZFYVE16 MRRF NDUFA3 PPP2R3B CCAR1 GMPPB LAIR1 TARBP1 SPECC1 PRPF38A RPL15 RAB3B EVI5L GTF2IRD2 GOLGA2 ZNF260 NDUFS1 WASHC4 ABL2 CLN5 MTRES1 PTPN7 FGF22 NUMB MPHOSPH8 DDI2 BAZ2B METTL22 RNF31 CYB5R2 RSPH10B2 TRPM7 OSBPL2 FKBP11 KLK11 RNF41 AHR OR2G6 TM2D1 RBM7 FAM221B DNAJC7 OSBPL10 DISP2 TUBD1 FBXW2 SLC30A7 COX5B ZNG1C ZNF681 RBMS3 POLR1A SLC22A5 GSDMA PPP1CC OLFML2A C17orf75 TSPAN14 SVIP HCAR1 ZNF562 CYB561A3 STEAP4 ZNF724 SLC50A1 ROCK1 LNPK CRK PGAM2 HRG CHD7 AEBP2 PDE6A MROH7 OR10A3 ZNF273 FAXC ABCB9 LRRC57 ABI3BP HELB ZNF506 ZNF585B SEC14L1 SRSF10 ZNF839 CAD POLK ATG2A ACAN ZNF655 DDB2 APOBEC3A PYGO1 TSPAN31 ZBTB37 MOGAT3 DUOX2 DPP9 PIK3C2B EXTL3 ARL2 STK17B HYCC2 TMEM154 ARHGAP26 KCNB1 VPS33A TRMT9B CLTA SENP8 HAP1 ZDHHC24 PCDH11X IKZF3 POLD4 KIAA1614 MTFMT ZDHHC15 FCRL2 TNFRSF9 SAR1B OGFOD1 UEVLD ATF6 ALDH1B1 PRRG4 JMJD6 CDH1 CNKSR3 QPCTL TMEM213 TPM1 DBR1 IRS2 ATF6B SLC31A1 NPTXR VRK1 GNG4 WDR76 PPIAL4G SEC11C PTPN3 SLC12A9 CPT1C CYB5R4 SLC4A8 C1orf174 RNF10 CAMK4 NAIP HYCC1 DIPK2B MYO1C PRR3 SUPT7L AKR1A1 SPATA33 LIMD1 XRCC2 ERBB2 RGMA MIGA1 TP53BP1 PDHA1 CLNK BIRC5 BECN1 RSPH3 STT3B CES4A ABHD1 DENND2A HSD17B13 TMEM120B PPP2CA C1orf210 EID2B CHEK2 ZBTB8A FRMPD1 ITPRIPL2 RNF227 SAR1A BMP7 RAB11FIP1 THAP5 VSTM4 SUCLG1 DR1 SCIMP SYAP1 CCDC85C EIF2S3 NIBAN3 RPS6KA5 P4HB NEDD9 FCGR2A LILRB3 PARVB ABHD18 CAMLG NF2 CHRM5 RRP1 ESCO2 KCNN1 SLC28A2 PDE11A RRP7A BMPR1A ITGA1 ZNF347 NAA25 CRYZL1 FHL2 CHRNA5 HMCN2 MAN1C1 CHCHD5 RICTOR VENTX SCN3B LIMA1 LITAFD RCOR3 USP8 SLC26A4 METTL16 HEMK1 MCCC1 AP3M1 FBXL18 HMGB1 ZNF526 SNX1 ARIH1 TTC3 PDHB TCF23 NR1I3 ERCC8 NDUFA7 EXOSC7 ANKRD44 JKAMP CHFR GPAT4 TEP1 SPRED1 CARS1 ZNF318 SLC35E2B MAGED1 TMEM116 ABCC10 ZNF527 EHMT1 DENND2C PPM1K AAK1 SLC22A4 PPP2R5C SRSF4 ANKRD9 GPR161 LAMA1 MYH3 SACK1F PGM2L1 NUDT19 PPARD IREB2 FRMD1 C6orf141 NRDE2 RINL ZNF766 L3MBTL2 RAD9A VPS37B PHLDB1 NMT2 EIF4E DDX55 SNX22 ERFE VPS4B JDP2 PLCD3 USHBP1 ORAI2 OR1I1 KRT15 RALBP1 WTIP ARPP19 SV2A ARMC9 ZFP82 TRAPPC4 B3GNT6 WAC KIAA0513 DCAF10 TLR6 BMAL2 SPAG7 SIAE SNUPN OSMR NABP2 SYS1 TRIM65 SGO1 PAAF1 PPP1R12B CDHR4 PRKCA PPHLN1 PIN1 KIF1B SPG21 KLRD1 CDS2 RDH13 G3BP2 PIGX ESYT2 SLC25A16 SYNPO2L SMCR8 AGO3 CEP19 PHF20 TMEM192 ATP2A2 LILRB5 ZBTB24 AQP6 HSPA4L RABL3 POLR2D ZNF430 ZNF677 WDR45 SAG RAD51D ZNF793 TSLIG1 KIAA2012 PCNP PIK3CD NKIRAS2 RIMS2 DPF2 BCL2L14 SNAP29 NUCB2 ZNF114 UBOX5 CTRC GTPBP4 ERAP2 MOCS3 WDR83 MLLT6 ATG14 ZNF791 TLCD2 IL10 DNMT1 PGAM5 ICOSLG MTAP LSM11 ALDH7A1 DTD2 CLDN16 GSTM3 LRPAP1 C5orf24 EXPH5 DSC1 ACER3 RASL10B AACS UQCRH CATSPERB OR51M1 WNT7B GOLGA3 IDH2 MRPS22 ACSL6 GNL2 CKAP2L SCN8A TRIM72 ZSCAN12 TOR1AIP2 SPACA6 IGSF6 TPM4 TLN1 NCKAP1 RBFOX3 C19orf47 QSOX1 CHST12 KCNMB1 NOP53 OR2B11 LPP SCN1B XPNPEP3 HAVCR2 GTF2A2 LIMK1 ALDH2 MARVELD2 RAD51C TSC22D2 HSPA2 ME2 UBA1 HAUS3 LILRA2 TYW5 KLHL24 NUDT22 TRMT10B SLC25A18 GMEB1 HELZ TRMT2B LIMS1 MOV10L1 ABCC3 ANGEL1 SNX6 PAPOLG METTL2B COPS2 ARNT2 ZNRF3 CIPC SLC16A10 SCAI ZNF26 SLC15A2 DAND5 SYF2 MGAT1 ZNF70 SEH1L EPN1 CCDC30 MRPL42 PHAX GARRE1 DSC2 SENP6 SHROOM1 DBF4B ADGRG3 VMA21 KCNJ11 ZNF814 SENP2 DESI1 PDZD2 CFAP68 BLM OTUD3 EIF3M KIAA1958 ATCAY CA5B CRTAP NUAK2 ATP6V0A1 CRTC3 SV2B RNF115 MEAK7 HINFP SNRNP200 TSC2 UBR5 NDUFAF7 SLC43A2 HPS5 LIPG CNNM2 MTCL2 LIAS DNAJC22 OR10J1 FEM1A MTARC1 PLCXD1 DFFB FTO CRLF3 NMNAT1 AFG2A ZNF331 SVOP HNF1A PRPSAP1 KRT8 ISCA2 RBMS1 SEC23A SLCO2B1 COX7A2 SRGAP1 SH3PXD2A CCDC66 ADAR CFAP107 PIK3C3 SUGP2 TAF1L SLC25A3 KIF14 SLC33A1 CCNB1IP1 SYNE4 RWDD1 CEACAM5 ZNF576 HFE PPM1F S1PR3 NLRC3 FCGR1A RND1 GNB4 DPYSL5 IL17RD VWA5B1 OPA3 YIF1B TPMT FNDC3A ZNF639 YIPF4 TDRD12 ZPR1 CLCN2 DDIAS RPS6KA6 ZNF396 MAST1 SH2D6 FRRS1L RBM6 SGTB NYAP2 KIAA0586 HES2 TAOK1 WDR55 ZNF530 ARID3A AP1M1 PSTPIP2 FMC1 ZKSCAN1 TAF8 TONSL APOL1 CBFA2T2 TTF2 OR4D9 CRPPA CCR6 DSTYK NLRP1 ANAPC15 CIAO3 NDRG2 AKAP5 GATD1 CEBPZOS LRCH3 MRPL49 NIBAN1 FAAP24 CMC2 PLA2R1 LAMTOR5 VEZT PCNX4 NOCT POLE PANK1 BAG2 SLC13A5 SMYD4 ZFYVE21 CYP4V2 ATF7IP TUT4 ISG20L2 EIF2AK2 NKAP AK3 PIDD1 SLC7A14 RAB40B EFHC1 ZNF160 IFT38 ACTN1 FXR2 TSLIG3B DNAJC18 DBT MAP3K13 SDHC TOR1A PHACTR4 MPHOSPH9 VPS35L EPB41L4A KIAA0319L PKD2L2 ZBTB25 ACER1 HYPK TLR3 VPS53 STX2 TMEM33 SMUG1 CCDC142 ZNG1E YIPF6 TMEM266 DZANK1 SEC11A R3HDM2 PSTK ABCB5 SYNE1 UNC13D RBM43 SEC24B UTP23 TMEM106B SCAMP4 KCTD20 ZNG1A LYRM4 HOPX PDIA5 MAU2 ADPRHL1 SLIRP ARHGEF4 SLC9A7 RUNX1 XKR4 CA5A CERT1 ZNF785 ANKRD12 NDRG3 ZNF90 ATP5MGL GINS4 NSMCE3 NT5C2 ZNF439 LTBP4 DHTKD1 WDFY2 NME6 ZNF345 ZNF783 SON C17orf113 GABRG2 PTK2 STOM ZNF250 SH3BP2 NT5DC3 ZNF765 MFN1 ANKMY1 LYPD5 GCLC ZBTB43 SLC14A2 PEX26 RPL7L1 SYDE2 IFNLR1 SLC7A11 GTF2H2 ARHGEF12 ZNF230 ICMT BRWD1 SLC4A1 KNOP1 ENPP6 METTL2A PAQR8 SPA17 COX7B RNF125 TGFBRAP1 GGA2 NPFFR1 RPL35A TRIM52 NR5A2 RHEX PLEKHB2 HNRNPUL1 FAM221A SCNN1A ZNF605 ATP1B4 TTLL7 RAB33B SLC30A4 USE1 PDP2 GABPB2 CDKAL1 PTRH1 RBM34 CYB5R5 MPST ADAM10 CINP NR4A1 BCAS4 ZNF329 GVQW3 ARMC10 TMOD3 P3H1 SPG11 MON1B TSLIG3C PCCA SPAG9 MLXIP HNRNPU EYA3 EML6 SFI1 CACNB4 NABP1 CACUL1 COBLL1 FCGR2B MAP3K20 LMBR1L TRPV3 SEPTIN14 HSD3B7 PEAK1 CCDC81 LARGE1 PRKAA1 METTL21A RBM23 CLSTN2 PAICS DHX57 ABHD11 NLRP12 BTNL8 MAP4 DDX19A IL40 APOBEC3D ITPRIPL1 RSL1D1 TP53 KPNA4 CX3CL1 IQCN RNF19A GCLM GNAI3 RPS29 SDE2 KCNE4 ZNF891 ITSN1 P2RX4 TMEM106A ENTPD4 FLCN SPC24 PTPN14 RALGPS1 NIPSNAP1 CEP43 ZNF274 UTP15 SSR2 ARSK ZBED5 PACS2 WDFY3 C5AR2 FAM177A1 ERCC3 DAPK2 CNOT10 UBN2 ZNF813 DPH6 STRN3 ITK NPC1 ATG12 TTBK2 ITIH5 HDAC2 PIGQ RGS12 SNF8 SLC6A11 CFLAR NOL12 ADAMTS4 KCNJ15 RPS6KL1 WDR97 DNAJC21 DFFA KPNA6 CC2D2A CC2D1A EMP2 LATS1 ATP6V0D2 ZNF124 PSMC1 ZNF555 SBF2 TIPIN ELAPOR1 SLC25A44 CYB5A CDT1 KANSL3 ZNF556 ZNF277 MTHFR ARPIN GPR155 ERCC4 SGSM1 GPN2 SDHAF4 DRC3 EXOSC2 LRRIQ1 CACNB2 ATP5F1A SSBP2 SUDS3 SDR42E1 TIMM17A UGGT1 ZC3H12D UNC45A DUSP28 PLAT SYTL4 CFAP251 LYRM7 RABEPK RRP12 WWTR1 REPS2 ADGRD2 PAWR TXNL4A CCSER2 CEP76 DYNC2LI1 IL1RAP DRAXIN DNAL1 DACT3 SH2D3A GRM6 FARP1 CCT2 SLC37A2 SYNE3 IFIT3 RBM3 BID TCF25 DNASE1 MYO5A PHF6 RND2 ZNF8 CPSF2 SIRT5 TMEM170B SORL1 GNPTAB NUDT3 ZNFX1 FAAP20 SNIP1 AP5S1 SPCS1 VSIG1 RBM39 IRGQ TNFAIP8 DCUN1D2 CD84 RAB4B CPD SRRD INTS6 NFKBIB TMC7 SSH1 TMED2 ARSB FAM117B RAD1 EPB41 CACNA1A CTSS UFD1 KLC1 ATP9B SNRNP35 AK9 FLT1 DSG2 SMAD2 PCDHGA6 STEEP1 STARD9 SUGT1 MAS1 RUNDC3A SMU1 GPT2 SLC11A1 PCF11 CHRNB1 ZHX3 HMGA2 GNE FXN COLEC12 PIF1 TANGO2 RPS27L ANGPT2 OR7A17 RILPL1 LRRC37A ZGRF1 ZNF550 MLXIPL RASAL2 NELFCD RSPH10B ZMAT5 WDR31 PRXL2C SEC14L4 TATDN3 ASH2L NDUFV3 E2F2 MAGT1 NARF PCYT1B CCDC62 FBXO38 RC3H1 PARP14 C12orf76 FITM2 SNX15 KIAA1328 DGKH BORCS7 TPGS1 OCIAD1 HRK DAP3 KREMEN1 CDC14B CHDH AFMID PNPT1 XIAP TMEM134 PDE12 TSLIG2 ZNF829 PHLDA1 NVL C2orf68 RFFL ATG2B FKBP14 GEMIN6 KCNG1 ENTPD5 DOCK6 POLH C3 SFXN5 ALG14 TBCK GK5 EMC10 NBR1 WDR12 LETMD1 CD37 COMMD4 SORT1 TRIM56 OR10H5 ZNF268 CNPY2 IBA57 WNT2B TIE1 ARPC5 MR1 TM2D3 CCDC90B SYT17 EI24 OR7D2 MAP3K14 PEDS1 SLC22A11 SYNRG PNMA2 ZNF584 RAB21 CHST6 CARF ST3GAL2 RAP1B ROCK2 ICA1L GDPGP1 SMIM36 MSH5 HPS4 ZNF382 MGAT4A POLM TIMM50 WDR54 OR7C1 FUT6 OAZ2 FBLN7 TOR1AIP1 CAPS MYOZ3 PLEKHA7 C15orf40 PSME3 ZNF519 ATXN3 TECR ATXN2 BLCAP POLR2A OR2AG2 CLSPN NAGK DPPA4 LRRC74B ST7L PIGN ZNF445 MEFV CIART N4BP2L2 UBXN2A ITGA3 SIGLEC8 OR1A1 VPS41 PPIL2 GRM7 RPL14 STK10 BEND7 UBE4B DUSP19 SERPINB1 TERF1 SLC35G2 SLC12A8 TUBGCP6 COQ8B ZC3H14 AP4E1 CCDC157 PARK7 RBM20 MINDY2 USP33 SH3YL1 RBM48 RAB36 ARHGAP28 HAUS2 FBXO48 KLC3 PEX13 PPIP5K2 GTF2E1 NOS3 SHROOM4 AVL9 PCDH11Y PHF12 MRNIP SNRPD1 SS18 QTMAN CD226 WRAP73 LRRN4CL POU2AF1 SERP1 PROCR IDS LY75 GDA GLTP RLIM FAM110D ARFRP1 RRM2 CFAP92 AP4S1 WSB1 CHMP4C SF3B3 TERB1 MZT2A CCDC144A MLANA NCBP3 SLC29A4 RIMKLA SASH1 NOPCHAP1 FMO5 GSTK1 ZFYVE26 TYRO3 DCTN5 TK2 KANTR FBXO36 MAN2B2 PLEKHM3 ZYG11B SPRING1 KLB ELOVL6 NUBPL PAK3 MPV17L SFXN1 RBL1 RASSF8 MAK CYTH2 RCN2 ALDH6A1 TRIM38 TOR4A SF3B1 QTRT2 ECHDC2 NCOA6 CAMK1D MS4A10 EEF2K PCDHB9 SMIM14 MRPS5 MAPK1 ATP8B2 BEST1 LAPTM4B NXN TMEM8B SLC35B4 PCSK7 SP4 ANKLE2 STYX SLFN13

Column: Table_4.XLSX-lncRNA_D_VS_C_diff_trans-gene_name
Caption: Trans-target genes of differentially expressed lncRNAs  Click here for additional data file
Genes (1501): ZNRF3 RAD51D BEST1 RND1 LYRM4 DCUN1D2 SLC13A5 PDE6A ZNF318 METTL16 SH2D3A TMEM266 NYAP2 PGBD4 DPP9 MAVS SCIMP COQ6 ARMC9 CTRC TSLIG1 OCLN BAZ2B SCN1B NXN SNX5 TNFRSF10B NR5A2 ZNF26 ZSCAN29 ELMOD1 RBM20 UNC13D ANGEL2 MTHFR DDIAS TSNAX CHEK2 CPSF2 CDKL5 SNX1 ZNG1E SLC25A16 PLK3 OAZ1 TSPAN14 MAS1 ERFE GCLM RSPH10B CDHR4 RFFL SAG CACNB2 VEZT KIF1B ERAP2 DGKH HSD17B13 COMMD4 GPT2 STT3A TSPYL1 MGLL DUOX2 G3BP2 GFOD2 SLC29A4 GPR155 NOCT PCNP KIAA0513 PLCD3 CPT1A KANTR PDZD2 OR1I1 DNAJC22 DAAM2 PIWIL1 TRIM56 GDA COX5B ZKSCAN1 OR10A3 LAIR1 LY75 ADAMTS4 ZNF519 ZBTB37 ATXN2 ATP5F1A MRRF VPS4B NFATC3 JDP2 MAU2 LYZ TRIM16 KIF14 VPS35L AK9 NCBP3 REPS2 PRKCA TRAF3IP2 HCAR1 TTC3 GSTK1 SPPL2A PSMA2 TANGO2 KANSL3 RBMS3 ATF7IP CLSPN OSMR PRPF38A SLC26A4 IREB2 ENTPD5 SLIRP TRPM6 ALDH1B1 RAB36 TAOK1 SLC4A8 MOCS3 PCF11 MEMO1 SYS1 PIGQ DNAJC18 EIF3M CEP76 IDH2 CYP4V2 C8orf44-SGK3 MAN2B2 CNPY2 SH3YL1 ZBTB8A RPS6KL1 ZNF101 OR10H5 TUBGCP6 STOM MYH3 WAC C19orf47 RNF19A MGAT4A NKIRAS2 SLC22A5 MYOZ3 CCDC144A MAK TONSL PARP14 KPNA6 UBOX5 SCNN1A RBM43 TAF1L C17orf75 CLDN16 WNT7B CC2D1A DPPA4 HNF1A ZNF655 ST7L SF3B3 SPAG7 CC2D2A CCDC85C STRN3 ZNF839 NDUFA7 DNAJC7 CCR4 BCAP29 ORAI1 YIPF6 ABI3BP CRK NOL12 ZNF445 ZNF277 LARGE1 LRRIQ1 CD276 LIMS1 PSTPIP2 SCAI PLEKHA7 SVIP RHEX ADPRHL1 C6orf141 FCRL2 SPECC1 CLN5 P4HB CCT2 OGFRL1 OGDH MAP3K9 DDB2 SLC35G2 TSC22D2 ATF6B PRXL2A HGSNAT DCAF10 ARMC10 ZBED5 KCNJ11 NXPE3 FTO ITPRIPL2 SPAG9 CDH1 HYCC2 PIDD1 USP8 MYO6 ABL2 ATXN3 GTF2A2 C3 ZNF396 MLXIPL ZNF382 KCNB1 COX7A2 AMER2 SYNE1 SLCO2B1 SEC14L4 COQ8B FGFR2 NRG4 LRRN4CL CCDC90B TRIM38 ITK ENDOV FCGR1A VRK1 ATG14 SHFL PLA2R1 ZNF283 NELFCD PANK1 PLEKHB2 ZC3H12D FAM110D DUSP19 LETMD1 XKR4 KIAA0586 CYB561A3 ZNF681 SV2B RNF125 GOLM2 CCDC66 VMA21 APOBEC3G JMJD6 IGFBP2 STK25 PLAT PSTK ANAPC15 NABP1 TM2D3 ZC3H14 LSM11 RALBP1 CPT1C SDHC SIRT5 CTSS ATP6V0A1 PAQR8 WDFY2 PCDH11Y ZNF16 PLEKHM3 ARMC8 CHMP4C TRMT2B MAP4 NUCB2 ZNF891 MEFV CYB5R2 RAD1 CLIP1 NLRP1 AFMID FBXL18 RAD51C UEVLD RPL14 FOXK1 FAAP20 XPNPEP3 RNF207 OR1M1 OPA3 TMEM106B C5AR2 TATDN1 CLTA SIGLEC8 SLC22A4 RSL1D1 ZZEF1 METTL22 DBR1 KLC1 TOR1AIP2 ZDHHC15 DYNC2LI1 SEC24B QTRT2 PIGP ZNF724 CAMK1D MPV17L ZFYVE16 ZNF526 SEPTIN14 FARP1 SLC43A2 POLR1A CD82 PTRH1 BECN1 C1orf174 HEMK1 PIF1 SENP8 ALDH6A1 EXOC3L2 SMIM14 PPM1F DNAJC21 RIMS2 ABCC3 SLC25A3 ASH2L PDE11A AAMDC WASHC4 CIPC PGAM5 CFAP74 RBMS1 CYB5R5 CPPED1 PLCXD1 IRF1 LATS1 NIBAN3 HYPK LAMTOR5 LRRC37A TMEM154 PLXNA3 ICA1L ARPIN METTL2A ZNF394 ARIH1 NUDT22 MTRFR RBFOX3 RABL3 FAAP24 CIAO3 FLYWCH1 PPP1R12B TK2 SGTB DDX55 FHL2 RC3H1 ZNF230 DENND6A INTS6 POMGNT1 SLC25A32 CA5A MKNK1 PARVB ARSK VPS33A PPP2R3B RNF10 EHMT1 ZNF250 EVI5L ITSN1 PRRG4 LRCH3 ZNF850 NDRG2 PHAX TFDP2 LIPG IL10 HFE SLC22A11 L3MBTL2 SLC15A1 CA5B LILRB5 FAM221B STEEP1 ABCB5 SLC16A10 FBXO45 HPS5 OR10J1 BIRC5 RPS6KA6 BAG2 RSPH3 SNX22 SVOP TUFT1 NIBAN1 ALG14 TLN1 VSTM4 KIAA1958 ZNF431 AP3M1 LNPK RASGEF1B ATP6V0D2 ZNF665 MTX3 YIF1B HNRNPU WSB1 GABRG2 RBM48 DIS3L SRSF4 ABHD11 ARL2 ZNF70 SMCR8 SYNPO2L HPCAL1 NDUFS1 DAPK2 EPB41 WNT2B APOL1 NOL9 NT5C2 WRAP73 GEMIN6 E2F2 P2RX4 PEX11A AGO3 SENP2 SDHAF4 SYNRG NT5DC3 SLC9A7 FAM177A1 DR1 TCF23 SEMA6B SUPT7L SLC4A1 PCSK6 GSTM3 TMED4 ELAPOR1 VAV1 NMT2 HMGA2 MRPL49 MLXIP PAPOLG USE1 RWDD1 PRXL2C NPC1 ZMAT5 EID2B MINDY2 QPCTL SUPT16H SPC24 OR2AG2 CHRNB1 PAAF1 ZNF556 AK3 SPATA33 GNB5 GINS4 MGAT1 TRIM41 ABHD1 KIAA2012 CACNB4 ARHGEF12 FXN SLC12A9 NR1I3 RNF227 FMC1 ALG9 PIN1 TECR RAP1B RBM6 RNF14 ZNF329 ARHGAP28 C14orf132 TP53BP1 KLC3 P4HA2 SPNS1 DHX57 ZNF114 EIF2AK2 PLA2G2D BMAL2 NLRP12 RGMA RBL1 BCAS4 FKBP11 ABCB9 LMBR1L GTF2IRD2 BRWD1 SON ZNF439 MON1B SASH1 N4BP2L2 SGSM1 SLC37A3 CINP ITGA3 ACYP2 TSPAN5 ZNF562 NAGK EXPH5 CRX AEBP2 ARPP19 SNX15 ZNF260 GRHL1 KCNMB1 MAP3K13 SBF2 TXNL4A HELZ POLH OAZ2 PCCA MPHOSPH9 HMGB1 TMEM116 C9orf78 RPS27L CPD DAND5 SPRED1 PIK3CD MAPK1 DNM2 RRP7A VRK3 GPX8 CDS2 SMU1 MPST GPN2 PHLDA1 GNL2 FBXL2 APOBEC3D GPR137C MAGED1 COLEC12 C2orf68 POLK ZFP82 EMC4 COX7B SOWAHC ANKRD16 CCDC81 SS18 CRLF3 PCDHB9 CHRM5 LPP RCN2 C1orf210 ERCC8 FCGR2A PHLDB1 SYT17 TIMM50 PNPT1 HSPA2 PSMC1 PGM2L1 SLC37A2 SOD2 TSLIG3B CFAP92 MTAP ZNF160 DSG2 KCNK6 WDFY3 WDR54 VTA1 AKR1A1 NECAP2 TTC7B UBA1 UGGT1 PTK2 GFM1 ZNF585A TRMT10B LYRM7 SMAD2 SACK1F CD226 DNASE1 OR1A1 SNAP29 PHF20 TMEM192 NOPCHAP1 TYW5 RAB21 SNRNP35 SYNE4 TRMT9B SFXN5 SLC35E3 TPGS1 TNS3 CARF SMIM36 SPRING1 CIART IKZF3 DSC2 GRK4 ARSB SYT12 RHBDF2 RILPL1 HSD3B7 SGK3 OTUD3 BEND7 RASAL2 GAN SLC11A1 SAR1B VPS41 TDRD12 B3GNT6 SHE AVL9 SH3BP2 TNFAIP8 OSBPL10 TLR6 FNDC3A PSME3 SV2A SYF2 PHF12 ISG20L2 CEBPZOS ZNF783 ITGA1 MTARC1 SERPINF1 ANKRD12 WTIP CNNM2 SCO1 ZNF576 ENTPD4 NCOA6 OR7C1 CDC14B ZBTB8B PEX13 AFG2A SLC31A1 ANGEL1 KIAA0319L UFD1 IL17RD ITPRIPL1 NPTXR TRPV3 MARVELD2 RGS12 PAIP2B RLIM TBC1D24 HES2 DPH6 GMEB1 SEC11C NUAK2 FAM221A CLCN2 USP33 NARF CRTAP HSPA4L COA1 CHFR FERMT2 NME6 ACER3 USHBP1 KANK2 HOPX SLC25A33 PTPN7 ACVR2B MAPKAPK5 TOR4A TAF8 EML6 ARHGEF4 GOLGA2 CORO7 ZNF785 SAR1A RUVBL1 CFLAR SEC23A OPRD1 PRKAA1 MTRES1 FBXO43 TTBK2 KLHL24 ZNF558 AP4S1 FMO5 ERCC4 QTMAN MEAK7 SLC14A2 TEP1 R3HDM2 TERB1 SLC12A6 IQCN SLC7A11 OR4D9 SPG11 NIPSNAP1 MAP3K20 POU5F1 CHST12 SPA17 HMCN2 SORT1 TBX6 GRIK2 GNPTAB ATP5MGL DDX51 PARK7 NVL ZNF345 ZSCAN12 NMNAT1 ARID1A SUGT1 WWTR1 HYCC1 RIMKLA ZNF530 ZYG11B MAP4K2 AKAP5 RPL7L1 ZMAT3 UBR5 ZNF791 FKBP14 SEC14L1 RBMS2 FBXL20 WDR76 ANKUB1 HRK LTBP4 SDE2 SH2D6 IFT20 ACER1 DENND2C VPS37B ADGRD2 AP5S1 CDT1 OR7D2 MAPK3 SLC7A14 XRCC2 ELOVL6 GK5 CYSTM1 ZNF347 COBLL1 TOR1A CFAP107 SORL1 RNF31 TCF25 SLC35E2B DSTYK TRPM7 DSC1 CCR6 GNAI3 ZNF90 LTBR NSMCE3 POLD4 NOS3 ROCK2 NR4A1 EIF2S3 PLA2G4E KCNE4 DCTN5 CX3CL1 ATP1B4 SPG21 SLC6A11 ZNF385D ZNF793 CYB5A MPHOSPH8 CHST6 UTP23 RRM2 CBFA2T2 SYDE2 CD84 UTP15 EYA3 GRM7 OLFML2A PHF6 SH3PXD2A DRAXIN ZNF585B DRC7 TMEM33 IRS2 RPS6KA5 KRT15 TLCD2 NPEPPS SCN8A BMP7 ZNF124 ARPC5 IFT54 SCAMP4 NEDD9 NF2 ZNF205 SNUPN DBT WDR82 ZNF268 ATCAY CCL5 ITGA2B BORCS7 SMUG1 TYRO3 NOP53 SF3B1 FNIP1 SPIRE2 PCSK7 ZBTB43 SDR42E1 FRRS1L DYNLT1 FBXW2 TSC2 UBN2 RAB4B CFAP251 MZT2A PGAM2 MNT S1PR3 TPMT TUT4 CHRNA5 KCNN1 TIE1 GNG4 WDR31 TBCK PIGX UNC45A TTF2 KPNA4 TSLIG2 PCDH11X CCDC157 BTBD7 EPN1 DRC3 ZNF605 CEP43 ZNF397 BMPR1A ZNF492 SNX29 PTPN14 C5orf24 FAM53C ZNF274 PDHB OR51M1 RAD9A KREMEN1 ECHDC2 PIGN METTL2B PACS2 EXTL3 SEH1L OR7A17 HNRNPUL1 METTL21A FITM2 SMYD4 ZDHHC24 DAP3 ZNF331 RASSF8 WDR97 IRGQ TMUB2 PER2 ANKMY1 CKAP2L HAVCR2 CLSTN2 RPL35A RCOR3 EMP2 TUBGCP2 LIMA1 JKAMP SPAST RBM34 SLC30A4 FZD3 GNB4 TRUB2 TPM4 NUBPL PFKL SLC30A7 RUNDC3A GRM6 CRTC3 MFN1 SFT2D2 ZNF813 HYKK PCDHB1 PAWR CLNK AP4E1 WDR83 DUSP28 ZNF652 PDIA5 SLC28A2 CMC2 RGS11 VENTX RBM3 GLDC SLC25A18 DDX19A ZCCHC8 CAD SLFN13 WDR12 ICMT NDUFA3 SEC11A PROCR PGF PDE12 ATP8B2 GOLGA3 TMEM120B ANKRD9 MSH5 THAP12 TMOD3 AP1M1 RAB3B FUT8 SNF8 RND2 CEP19 PKNOX1 MS4A10 STX2 ZFYVE26 NUDT3 EXOSC7 CHCHD5 CES4A KCNG1 DOP1B POLR2D THAP5 EMC10 IBA57 NONO ZNF550 CAPS CACNA1A DNMT1 SSBP2 NLRC3 CLEC7A PPP1CC AHR SLC15A2 STARD9 AAK1 IL1RAP SYNE3 ROCK1 ARFRP1 CD37 SRSF10 DENND2A ZNF540 XIAP A1BG DZANK1 LRRC74B TMED2 KNOP1 FUT6 DDI2 SMURF2 SLC35B4 SENP6 FRMD1 ARHGAP26 LRPAP1 FCGR2B DPYSL5 GLTP RASL10B TIMM17A MTMR9 RBM28 SNRNP200 EPB41L4A CYB5R3 CATSPERB ZNF639 SBNO2 IL40 SCN3B YIPF4 CCDC30 IFIT3 POLM ARSG C8orf34 PPP2CA PAK3 IFNLR1 RASGRP3 SHROOM1 AQP6 RDH13 ATP2A2 SLC33A1 HOOK3 ZNF506 NEK8 ADAR TRIM52 EXOSC2 VSIG1 COG7 HIF1A STK10 PPP2R5C ATG2A STEAP4 MYO3B PPIL2 TRPM5 KIAA1328 RAB33B LAMA1 GNE TMEM213 OSBPL2 LILRA2 CYB5R4 SUV39H2 POLR2A C2CD3 KLRD1 SERPINB1 MED22 PPHLN1 TUBD1 SIAE MAST1 CCSER2 TIPE1 NDUFV3 ATF6 SLC50A1 NUMB TRIM72 EIF1AY RPL15 MROH7 ZNF430 CRPPA UQCRH ADAM10 ZFYVE21 ZNG1A OGFOD1 DESI1 TMEM209 MLANA SERP1 ORAI2 ERCC3 RRP12 TERF1 ARID3A MASP1 GGA2 CCNB1IP1 TMEM170B CNKSR3 SRGAP1 PHC3 GFRAL ZPR1 HAUS2 GATD1 DPF2 GPAT4 PEX26 CFAP97D1 ABCC10 C17orf113 SUGP2 ABHD18 PEDS1 MRPL42 GARRE1 PPIAL4G RNF41 MAP3K14 BID ESCO2 TPM1 PCYT1B EEF2K TRIM22 NAA25 DFFB SPACA6 QSOX1 PIGH POLE HAP1 CHD7 CHAF1B ALDH2 DBF4B TRAPPC5 ITIH5 SNIP1 OR2G6 HAUS3 TRAPPC4 TMEM106A PPARD IDS IMPA2 MAP7D3 LRRC57 FEM1A SHC1 VWA5B1 KCNJ15 C15orf40 ANAPC16 PHF7 RALGPS1 MCCC1 CYTH2 PTPN3 EFHC1 KCTD20 SP4 CDKAL1 SYAP1 TATDN3 ICOSLG DISP2 DTYMK PAICS MRPS5 ATG2B MTO1 PPM1K CDK4 WDR45 KLB FAM217B DOCK6 NFKBIB GMPPB MAGT1 DFFA ACAN TLR3 TRIM65 PSD4 FAM9C MRPS22 LAPTM4B IFT38 LRRC58 TP53 ZNF677 TMEM8B SYTL4 ATG12 PBLD TMEM134 FXR2 RRP1 FLCN ERBB2 ISCA2 ZNF461 SNX6 HERC4 ANKRD44 CCAR1 ZNFX1 NPFFR1 HEATR5A FBXO38 SNRPD1 ZNF527 HELB SLC12A8 ST3GAL2 PHACTR4 SPCS1 TTLL7 SUCLG1 OR2A12 CERCAM STK17B TSLIG3C LIMD1 TBXA2R RUNX1 ENPP6 POU2AF1 DNM1L RAB40B SSR2 SLC60A2 CCDC62 TMC7 TCTN2 ZNF273 SLC25A44 ANGPT2 BCL2L14 PCDHGA6 FAM117B BCDIN3D ZNF843 ZNF554 OR8A1 ZBTB25 CACUL1 GPR161 PYGO1 TM2D1 GSDMA MAN1C1 IGSF6 RICTOR SGO1 RINL C12orf76 GDPGP1 RNF152 BTNL8 PNMA2 WDR55 PRPSAP1 ZNF568 HDAC2 CAMLG MR1 SCD5 ADGRG3 ZC3H8 P3H1 FBLIM1 MTCL2 NCK2 NBR1 KRT8 CFAP68 GABPB2 FLT1 SRRD LIMK1 STYX HINFP RBM7 CCDC142 TGFBRAP1 SFI1 TRIM66 CERT1 NRDE2 IYD APOBEC3A ESYT2 MLLT6 PIK3C3 UBE4B CRYZL1 ZGRF1 DTD2 PRR3 FBXO36 NDRG3 HRG MYO5A ANKLE2 ALDH7A1 STRIP2 FAXC PIK3C2B OCIAD1 BLM ACSL6 DDX6 PEAK1 BLCAP OR2B11 RAB11FIP1 TNFRSF9 CNOT10 FRMPD1 FBLN7 RNF115 DIPK2B P2RX7 ZNF814 RBM23 KIAA1614 AGXT ARID1B PPIP5K2 POLR2J3 DHTKD1 PDP2 FBXO22 MTFMT PDAP1 LYPD5 GABRG3 TSPAN31 LDLR HPS4 ME2 PCNX4 MOGAT3 GTF2E1 MYO1C CARS1 LIAS UBXN2A FBXO48 PKD2L2 MOV10L1 ARL16 RSPH10B2 NABP2 VPS53 MIGA1 STAT2 ZNF765 SSH1 ZNF584 NUDT19 CHDH NKAP LILRB3 NAIP GCLC SFXN1 FGF22 DACT3 SHROOM4 TOR1AIP1 CEACAM5 ZBTB24 ZHX3 DNAL1 RABGAP1L GTPBP4 ZNF766 ATP9B TBC1D15 TRPM3 ARNT2 TARBP1 RABEPK GTF2H2 FDPS EIF4E NFASC MRNIP SUDS3 CAMK4 COPS2 PDHA1 KLK11 ZNF8 ACTN1 ZNF829 EI24 TIPIN NDUFAF7 STT3B RBM39 RPS29 NCKAP1 AACS ZNF555
